Paper: PMC3637552
Source: Rummagene, which extracts columns of genes from supplementary tables. Genes are given as human symbols even where the study used another organism, and not in the table's order.

Column: 1743-8977-10-10.nxml--UF_BK2
Caption: analyses were performed with the fold mRNA inductions shown in Figure 4 and Figure **5**  Correlation coefficients (Pearson) between biomarker responses induced by PM exposureGM-CSFIL-6AREGCYP1A1NQO-1HO-1F DKDK
Genes (5): IL6, CYP1A1, BDKRB2, AREG, HMOX1

Column: 1743-8977-10-10.nxml--UF_DK
Genes (5): AREG, HMOX1, DOLK, CYP1A1, IL6
